Paper: PMC10821545
Source: Rummagene, which extracts columns of genes from supplementary tables. Genes are given as human symbols even where the study used another organism, and not in the table's order.

Column: 12967_2024_4923_MOESM1_ESM.pdf-0-Genes
Genes (25): ALK, APC, ARID2, ATM, BRAF, CDH1, CDKN2A, CTNNB1, FANCD2, KIT, KRAS, MLH1, MSH2, MSH6, MYC, NF1, NRAS, PALB2, PIK3CA, POLE, PTEN, RB1, SMAD4, TP53, VHL

Column: 12967_2024_4923_MOESM1_ESM.pdf-1-Genes
Genes (26): APC, ARID2, ATM, BAP1, BRAF, CTNNB1, EGFR, FGFR2, GNAQ, KIT, KRAS, MLH1, MSH2, MSH6, MYC, NF1, PALB2, PIK3CA, PMS2, POLD1, POLE, PTEN, RAD51C, RB1, SMAD4, TP53

Column: 12967_2024_4923_MOESM1_ESM.pdf-2-Genes
Genes (32): AKT3, ALK, APC, ARID2, ATM, BAP1, BRAF, BRIP1, CDH1, CDKN2A, CTNNB1, EGFR, FGFR2, KIT, KRAS, MLH1, MSH2, MSH3, MSH6, MYC, NF1, NRAS, PALB2, PIK3CA, PMS2, POLD1, POLE, PTEN, RAD51C, RB1, SMAD4, TP53

Column: 12967_2024_4923_MOESM1_ESM.pdf-3-Genes
Genes (29): APC, ARID2, ATM, BRAF, BRIP1, CDH1, CDKN2A, CHEK2, CTNNB1, EGFR, FANCD2, FGFR2, GNAQ, KIT, KRAS, MSH2, MSH6, MYC, NF1, NRAS, PIK3CA, PMS2, POLD1, POLE, PTEN, RAD51D, RB1, TP53, VHL

Column: 12967_2024_4923_MOESM1_ESM.pdf-4-Genes
Genes (29): AKT3, ALK, APC, ARID2, ATM, BAP1, CDH1, CDKN2A, CTNNB1, EGFR, FANCD2, FGFR2, GNA11, GNAQ, KIT, KRAS, MLH1, MSH2, MSH3, MSH6, NF1, PIK3CA, PMS2, POLD1, POLE, RB1, SMAD4, TP53, VHL

Column: 12967_2024_4923_MOESM1_ESM.pdf-5-Genes
Genes (28): AKT3, ALK, APC, ARID2, ATM, BAP1, BRIP1, CDK4, CHEK2, EGFR, FGFR2, GNA11, GNAQ, KIT, KRAS, MLH1, MSH2, MSH3, NF1, NRAS, PIK3CA, PMS2, POLD1, PTEN, RAD51D, RB1, SMAD4, TP53

Column: 12967_2024_4923_MOESM1_ESM.pdf-6-Genes
Genes (28): ALK, APC, ARID2, ATM, BAP1, BRAF, CDH1, CDKN2A, EGFR, FANCD2, FGFR2, GNAQ, KRAS, MLH1, MSH2, MSH6, MYC, NF1, NRAS, PIK3CA, POLD1, POLE, PTEN, RAD51C, RB1, SMAD4, TP53, VHL

Column: 12967_2024_4923_MOESM1_ESM.pdf-7-Genes
Genes (27): ALK, APC, ARID2, ATM, BAP1, BRAF, BRIP1, CDH1, CDKN2A, CHEK2, CTNNB1, EGFR, FANCD2, FGFR2, KIT, KRAS, MLH1, MSH2, MYC, NF1, POLD1, POLE, PTEN, RAD51C, RB1, SMAD4, TP53

Column: 12967_2024_4923_MOESM1_ESM.pdf-8-Genes
Genes (12): CDKN2A, KIT, KRAS, MYC, NF1, NRAS, PIK3CA, POLE, RAD51C, RB1, SMAD4, TP53
